Paper: PMC3782515
Gene lists read by software from the paper's tables and supplementary files (Rummagene). Names were converted to human gene symbols, whatever the organism studied; row order is not kept.

Column: clep-5-363.nxml--Disease
Caption: is typically classified by which lymphocyte subsets (T-cells, B-cells, NK [natural killer]-cells) are affected (**Table 1**)  Identified gene mutations in severe combined immunodeficiency defined by lymphocyte populationIL-7Rα chainCD3DCD3ECD3ZPTPRCZAP79IL2RACORO1ACommon γ chain deficiencyJAK3Recombinase activating gene 1 deficiencyRAG2DCLRE1CLIG4NHEJ1PRKDCAdenosine deaminase deficiencyPNPAK2
Genes (14): AK2, CD247, CD3D, CD3E, CORO1A, DCLRE1C, IL2RA, JAK3, LIG4, NHEJ1, PNP, PRKDC, PTPRC, RAG2
